Paper: PMC3281961
Gene lists read by software from the paper's tables and supplementary files (Rummagene). Names were converted to human gene symbols, whatever the organism studied; row order is not kept.

Column: pone.0031336.pdf-2-ACTA2
Genes (10): CCL4 COL1A1 CXCL1 CXCL2 ELN GAPDH KDR PECAM1 POSTN VEGFA
